Paper: PMC11745495
Source: Rummagene, which extracts columns of genes from supplementary tables. Genes are given as human symbols even where the study used another organism, and not in the table's order.

Column: tox-38-059-s001.pdf-1-Unnamed_1
Genes (43): CYP11A1, CYP1A1, CYP1A2, CYP1B1, CYP20A1, CYP21A2, CYP26A1, CYP26B1, CYP27A1, CYP2A13, CYP2A6, CYP2A7, CYP2B6, CYP2C18, CYP2C19, CYP2C8, CYP2C9, CYP2D6, CYP2D7, CYP2E1, CYP2F1, CYP2J2, CYP2R1, CYP2U1, CYP39A1, CYP3A4, CYP3A43, CYP3A5, CYP3A7, CYP46A1, CYP4A11, CYP4A22, CYP4F11, CYP4F12, CYP4F2, CYP4F22, CYP4F3, CYP4V2, CYP4X1, CYP51A1, CYP7A1, CYP7B1, CYP8B1
